Paper: PMC10772457 (part 8 of 14)
Source: Rummagene, which extracts columns of genes from supplementary tables. Genes are given as human symbols even where the study used another organism, and not in the table's order.

Column: mmc6.xlsx-DEG_Cluster12-Cluster_12_2
Genes (916): ABI3, ACSL1, ACSL3, ACTG1, ACTR2, ACTR3, ADA, ADA2, ADAM10, ADAM17, ADAR, ADCY7, ADK, AIF1, AK2, ALDH2, ANAPC11, ANKRD12, ANKRD28, ANXA1, ANXA2, ANXA4, ANXA5, AP1S2, AP2B1, AP2S1, APEX1, APLP2, APOBEC3A, APOL6, AQP9, ARHGDIB, ARHGEF2, ARL4C, ARL6IP5, ARLN, ARPC1B, ARPC5, ARPC5L, ATF3, ATF4, ATF5, ATOX1, ATP13A3, ATP1B1, ATP1B3, ATP2B1, ATP5F1E, ATP5IF1, ATP5ME, ATP5MF, ATP5MK, ATP5PD, ATP6V0E1, ATP6V1C1, AURKAIP1, B2M, B4GALT1, B4GALT5, BATF3, BAX, BCL2A1, BHLHE40, BIRC3, BLOC1S1, BLVRA, BLVRB, BRD2, BRI3, BSG, BST1, BST2, BTF3, BTG1, BTK, BZW1, C1orf162, C21orf91, C3AR1, C5AR2, CACUL1, CALM1, CALM2, CALM3, CALML4, CALR, CAMK1, CAP1, CAPG, CAPN2, CAPZA1, CAPZA2, CARD16, CARD19, CASP1, CBR1, CBX6, CCL3, CCL3L1, CCL4, CCL4L2, CCL5, CCND3, CCNI, CD14, CD163, CD164, CD300A, CD300C, CD300E, CD36, CD4, CD46, CD47, CD52, CD53, CD63, CD74, CD79B, CDC42, CDC42EP3, CDC50A, CDK2AP2, CDKN1A, CEBPA, CEBPB, CEBPD, CELF1, CES1, CFD, CFDP1, CFL1, CFLAR, CH25H, CHD1, CHD2, CHMP2A, CHMP5, CIAO2A, CIAO2B, CIITA, CIRBP, CITED2, CLEC12A, CLEC2B, CLEC7A, CLIC1, CLN3, CLTA, CLU, CMPK2, CMTM3, CNIH4, COA3, COA6, COMT, CORO1A, COTL1, COX5B, COX6A1, COX6B1, COX6C, COX7A2, COX8A, COXFA4L3, CPEB4, CPVL, CREG1, CRTAP, CSDE1, CSK, CSTB, CTNNA1, CTNNB1, CTSA, CTSL, CTSS, CX3CR1, CXCL10, CXCL16, CXCL8, CXXC5, CYBA, CYBB, CYCS, CYLD, CYP1B1, CYSTM1, CYTH4, DAD1, DBI, DCXR, DDX5, DDX6, DDX60, DDX60L, DECR1, DGUOK, DIAPH1, DNAAF1, DNAJB4, DOK2, DPYSL2, DRAP1, DSE, DTX3L, DYNC1I2, DYNLL1, DYNLRB1, EAF2, ECH1, EEF1A1, EEF1B2, EEF1G, EEF2, EFHD2, EHD1, EHD4, EIF1, EIF1B, EIF2AK2, EIF2S2, EIF3D, EIF3E, EIF3F, EIF3H, EIF3L, EIF3M, EIF4A1, EIF4B, EIF4G2, EIF5, ELOB, ELOC, EMP3, ENG, EPC1, EPSTI1, ERICH1, ETV3, EVI2A, FAM110A, FAM89B, FAU, FCER1G, FCGR1A, FCGR3A, FCN1, FERMT3, FGD2, FGL2, FGR, FKBP1A, FKBP5, FMNL1, FOS, FOSB, FOSL2, FPR1, FPR2, FUT4, FYB1, G0S2, GABARAPL1, GABARAPL2, GAPT, GBP1, GBP4, GCA, GCH1, GCLC, GGA1, GHITM, GIMAP4, GIMAP7, GLIPR2, GLRX, GLTP, GMFG, GMPR, GNA15, GNAS, GNG10, GNLY, GNS, GPBAR1, GPR155, GPR183, GPRIN3, GPT2, GRN, GTF3C6, H2AC6, H2AJ, H3-3B, HADHA, HBA1, HBA2, HBB, HBEGF, HCK, HCLS1, HELZ2, HERC5, HERC6, HES4, HIF1A, HINT1, HLA-DMA, HLA-DMB, HLA-DPA1, HLA-DPB1, HLA-DQA1, HLA-DQA2, HLA-DQB1, HLA-DRA, HLA-DRB1, HLA-DRB5, HMGA1, HMGB1, HMGB2, HMOX1, HNRNPA0, HNRNPA1, HNRNPA2B1, HNRNPH3, HPSE, HSBP1, HSP90AA1, HSPB1, ICAM1, ICAM2, IDO1, IDS, IER3, IER5, IFI16, IFI27, IFI27L2, IFI30, IFI35, IFI44, IFI44L, IFI6, IFIH1, IFIT1, IFIT2, IFIT3, IFIT5, IFITM1, IFITM10, IFITM2, IFITM3, IFNA1, IFNA14, IFNA2, IFNA8, IFNB1, IFNGR2, IFRD1, IGSF6, IL27, IL3RA, IQGAP1, IRF1, IRF2BP2, IRF7, IRS2, ISG15, ISG20, ITGA4, ITGAE, ITGAL, ITGAM, ITGAX, ITGB2, JAK2, JAML, JCHAIN, JOSD2, JUNB, JUND, KCNK6, KCTD12, KDM6B, KLF2, KLF3, KLF4, KLF7, KLF9, KLHDC7B, KPNB1, KRT10, KYNU, LAMP2, LAMTOR2, LAP3, LCP1, LCP2, LDHA, LDHB, LDLR, LENG8, LGALS1, LGALS3BP, LGALS9, LILRA1, LILRA2, LILRA5, LILRA6, LILRB1, LILRB2, LILRB4, LIMS1, LMAN2, LONRF1, LPCAT2, LRRC4, LRRK2, LST1, LTA4H, LUC7L3, LY6E, LY96, LYN, LYPD2, LYSMD2, LYZ, MACF1, MAP2K1, MAP3K8, MARCO, MAT2A, MAT2B, MBOAT7, MBP, MCTS1, MCUB, MDM2, MDM4, MEF2D, MEGF9, MERTK, MFSD1, MGAT1, MGAT4A, MGST1, MIA3, MICU1, MIDN, MNDA, MOB1A, MPEG1, MRPL27, MRPL52, MRPS18C, MS4A4A, MS4A6A, MSN, MSR1, MSRB1, MT-ATP6, MT-CO1, MT-CO2, MT-CO3, MT-CYB, MT-ND1, MT-ND3, MT-ND4, MT-ND5, MT1X, MT2A, MTHFD2, MTPN, MX1, MX2, MXD1, MYCBP, MYD88, MYL12A, MYL12B, MYL6, MYO1F, MYO9B, MYOF, NACA, NADK, NAGK, NAMPT, NANS, NAP1L1, NAPA, NAPRT, NCF2, NCOA7, NDUFA1, NDUFA12, NDUFA13, NDUFA3, NDUFAF3, NDUFB1, NDUFB2, NDUFB3, NDUFB6, NDUFB7, NDUFS5, NDUFS6, NEDD8, NEXN, NFATC2IP, NFKBIA, NFKBID, NFKBIZ, NIBAN1, NICOL1, NINJ1, NMI, NOP10, NOP53, NOSIP, NPC2, NPL, NPM1, NT5C3A, NUDT16, NUDT3, NXT1, OAS1, OAS2, OAS3, OASL, OAZ1, OSER1, OSTF1, OTOF, OTUD1, PABPC1, PABPC4, PAG1, PAK2, PAPSS1, PARP12, PARP14, PARP9, PARVG, PCBP2, PDIA6, PDK4, PEBP1, PECAM1, PELI1, PFDN6, PFN1, PHACTR1, PHB1, PHB2, PHF11, PHLDA1, PICALM, PIK3AP1, PIK3CG, PIK3R1, PILRA, PIN4, PKM, PLAC8, PLBD1, PLCG2, PLEKHO1, PLEKHO2, PLIN2, PLK3, PLSCR1, PLXNC1, PMAIP1, PMVK, PNISR, PNN, PNRC1, POLR2K, POMP, PPA1, PPIB, PPIF, PPM1K, PPP1R14B, PPP1R15A, PPP2R5C, PPT1, PRDX1, PRDX3, PRDX5, PRELID1, PRMT2IP, PRNP, PRR13, PSMA3, PSMA4, PSMA5, PSMA6, PSMA7, PSMB10, PSMB2, PSMB3, PSMB8, PSMB9, PSMD4, PSME1, PSME2, PTGER4, PTGS2, PTPN7, PTPRC, PTTG1IP, PYCARD, RAB10, RAB11A, RAB11FIP1, RAB31, RAB8A, RAB8B, RABGAP1L, RAC2, RACK1, RAP1A, RAP1B, RAP2B, RB1, RBM3, RBM4, RBX1, REEP3, REEP5, REL, RELT, RER1, RGCC, RGS18, RGS2, RHOA, RHOB, RHOU, RIGI, RIN2, RIPOR2, RIT1, RNASE2, RNASE6, RNASEH2C, RNF114, RNF13, RNF144B, RNF145, RNF149, RNF213, RNPEP, ROMO1, RPL10, RPL10A, RPL11, RPL13, RPL13A, RPL14, RPL15, RPL17, RPL18, RPL18A, RPL19, RPL21, RPL22, RPL22L1, RPL23, RPL23A, RPL24, RPL26, RPL27, RPL29, RPL3, RPL30, RPL32, RPL34, RPL35A, RPL36AL, RPL39, RPL4, RPL5, RPL6, RPL7, RPL7A, RPL9, RPLP0, RPLP1, RPLP2, RPS10, RPS11, RPS12, RPS13, RPS14, RPS15A, RPS16, RPS18, RPS2, RPS20, RPS23, RPS24, RPS27A, RPS27L, RPS3, RPS3A, RPS4X, RPS4Y1, RPS5, RPS6, RPS7, RPS8, RPSA, RRAS, RSAD2, RSRP1, RUNX3, S100A10, S100A11, S100A4, S100A6, S100A8, S100A9, SAMD4A, SAMD9, SAMD9L, SAP30, SAR1A, SBNO1, SCARB2, SCO2, SDF2L1, SEC11A, SELENOF, SELENOH, SELENOK, SELL, SELPLG, SEM1, SEMA6B, SERF2, SERPINA1, SERPINB1, SERPINB9, SERTAD1, SERTAD3, SF1, SFPQ, SFT2D1, SGK1, SGMS1, SGMS2, SGTB, SH3BGRL, SH3BGRL3, SH3GLB1, SHFL, SHISA5, SIAH2, SIDT2, SIGLEC1, SIGLEC14, SIRPB1, SKAP2, SKIC8, SLC11A1, SLC25A3, SLC25A5, SLC25A6, SLC38A10, SLC43A2, SLC71A1, SLC8A1, SLFN5, SLIRP, SMAP2, SMARCA5, SMCO4, SNRPD3, SNRPG, SNX2, SNX3, SOCS1, SOCS3, SOD2, SORL1, SP100, SP110, SP3, SPATS2L, SPCS2, SPTLC2, SQOR, SQSTM1, SSB, ST8SIA4, STAC3, STAT1, STAT2, STK17B, STX11, STXBP2, SYNGR2, SYNJ2, TAGAP, TAOK3, TAP1, TBCA, TCF7L2, TCN2, TCOF1, TENT4A, THEMIS2, TIMM8B, TIMP1, TKT, TLE3, TLN1, TLR4, TM9SF2, TMBIM4, TMBIM6, TMCO1, TMEM123, TMEM167A, TMEM176A, TMEM176B, TMEM258, TMEM35B, TMEM50A, TMEM59, TMEM70, TMOD3, TMPO, TMSB10, TMSB4X, TMX1, TNF, TNFAIP2, TNFAIP3, TNFAIP8, TNFRSF1A, TNFSF10, TNFSF13, TNFSF13B, TNNT1, TOMM20, TOMM7, TPM3, TPMT, TPT1, TRAPPC1, TRAPPC5, TREM1, TRIB1, TRIM22, TRIM69, TRMT112, TSPO, TUT7, TWF2, TXNDC17, TXNIP, TYMP, TYROBP, UBA1, UBA52, UBE2L6, UBL5, UCP2, UGP2, UNC93B1, UPP1, UQCC2, UQCR10, UQCR11, UQCRQ, USP12, USP18, VAMP8, VCAN, VCL, VCPIP1, VEGFA, VMO1, VPS29, VPS35, WAC, WARS1, WAS, WDR26, WTAP, XAF1, YWHAH, YWHAZ, ZBP1, ZBTB16, ZBTB7A, ZC3HAV1, ZDHHC20, ZEB2, ZFP36L1, ZFP36L2, ZFYVE16, ZMAT2, ZNF207, ZNF281, ZNF292, ZNF326, ZNF503, ZNF703, ZNF791, ZNFX1

Column: mmc7.xlsx-SAVI_signature_steps-Unnamed_0
Caption: a transcriptomic signature of STING activation, independent of response to IFN-β stimulation (Figure 6A; **Table S6**)  Table S6. List of genes in the “STING-associated signature,” related to Figure 6
Genes (89): ADRB2, AGRN, ANKRD28, ANXA1, APOBEC3A, APOL6, AQP9, ATF5, BCL2A1, CALHM6, CCL3, CCL3L1, CCL4, CCL4L2, CCL5, CD83, CITED2, CXCL10, CXCL11, DNAAF1, DUSP6, EHD4, G0S2, GBP1, GBP4, GBP5, HERC5, IDO1, IFIH1, IFIT1, IFIT2, IFIT3, IFNA1, IFNA14, IFNA8, IFNB1, IFNE, IL10RA, IL1B, IL1RN, IL27, IL6, IRF8, ISG15, ISG20, JARID2, KLF4, KLF6, LCP2, LILRB4, NAMPT, NFKB1, NFKBIA, NFKBIZ, NR4A3, OASL, OTUD1, PARP14, PDE4B, PELI1, PLAUR, PLEK, PMAIP1, PPP1R15A, PTGER4, PTGS2, PTX3, RBBP6, RIN2, RIPK2, RSAD2, SAMD9, SELENOK, SMARCA5, SOD2, SPAG9, TAGAP, TGIF1, TNF, TNFAIP3, TNFSF10, TREM1, TSC22D2, WARS1, ZBTB43, ZC3HAV1, ZFP36L2, ZNF503, ZNFX1

Column: mmc7.xlsx-DEG_-_C17_vs_C5_-_in_SAVI-Unnamed_0
Genes (1607): ABCA1, ABCG1, ABR, ABRACL, ACAP1, ACAP2, ACOX3, ACSL1, ACSL3, ACTB, ACTG1, ACTR10, ACTR2, ADAM10, ADAM17, ADAP1, ADD3, ADGRE5, ADI1, ADISSP, ADM, ADPRH, ADRB2, ADRM1, ADSS2, AFF1, AFF4, AGRN, AGTRAP, AHR, AIMP1, AK2, AKAP13, ALAS1, ALCAM, ALDH2, ALOX5AP, ANAPC11, ANAPC16, ANKRD10, ANKRD11, ANKRD28, ANKRD33B, ANKRD44, ANP32A, ANPEP, ANXA1, ANXA11, ANXA2R, ANXA5, ANXA6, AP1G1, AP1S2, AP2S1, AP3S1, AP5B1, APLP2, APOBEC3A, APOBEC3C, APOBR, APOL2, APOL6, APRT, AQP9, ARAP1, ARAP2, AREG, ARFGAP3, ARGLU1, ARHGAP11A, ARHGAP26, ARHGAP30, ARHGAP9, ARHGDIB, ARID1A, ARID4B, ARID5A, ARIH1, ARL5A, ARL5B, ARL6IP1, ARL6IP4, ARL6IP5, ARL8B, ARLN, ARMH1, ARPC1A, ARPC1B, ARPC4, ARPC5, ASAH1, ASGR1, ATF3, ATF5, ATM, ATOX1, ATP11B, ATP1B1, ATP2B1, ATP2C1, ATP5F1A, ATP5F1B, ATP5F1C, ATP5F1D, ATP5F1E, ATP5IF1, ATP5MC1, ATP5MC2, ATP5MC3, ATP5ME, ATP5MF, ATP5MG, ATP5MJ, ATP5MK, ATP5PB, ATP5PD, ATP5PF, ATP5PO, ATP6V0B, ATP6V0E1, ATP6V1A, ATP6V1B2, ATP6V1G1, AURKAIP1, AZIN1, B2M, B3GNT2, B3GNT5, B4GALT5, BACH1, BANF1, BAX, BBLN, BCKDK, BCL10, BCL2A1, BCL2L11, BEX3, BHLHE40, BID, BLOC1S1, BLOC1S2, BLVRB, BOD1L1, BRAF, BRCA2, BRK1, BST2, BTAF1, BTF3, BTF3L4, BTG1, BTG2, BTG3, BUD31, BZW1, C11orf58, C11orf71, C12orf57, C12orf75, C16orf54, C18orf32, C19orf53, C1QBP, C1orf162, C1orf56, C21orf91, C9orf78, CAB39, CACNA1A, CALHM6, CALM1, CALM2, CALM3, CAMK2D, CAMLG, CAMTA1, CAP1, CAPG, CAPZA1, CAPZB, CARD16, CARD19, CARD8, CARHSP1, CASP1, CAST, CAT, CAVIN2, CBX3, CBX6, CCDC117, CCDC12, CCDC71L, CCDC85B, CCL19, CCL2, CCL3, CCL3L1, CCL4, CCL4L2, CCL5, CCL8, CCND3, CCNDBP1, CCNG1, CCNK, CCNL1, CCR1, CCT3, CCT5, CCT8, CD109, CD14, CD163, CD164, CD2AP, CD36, CD38, CD3D, CD3E, CD44, CD47, CD52, CD55, CD68, CD69, CD7, CD83, CD93, CDADC1, CDC42, CDC42EP3, CDC42SE1, CDC42SE2, CDK14, CDK16, CDKN1A, CDKN2A, CDKN2B, CDKN2D, CEBPA, CEBPD, CERS6, CERT1, CES1, CFL1, CFLAR, CGAS, CH25H, CHCHD5, CHD1, CHD2, CHMP2A, CHMP4A, CHMP5, CHP1, CHST11, CHURC1, CIAO2A, CIAO2B, CIB1, CIRBP, CISD3, CITED2, CKLF, CLEC12A, CLEC2B, CLEC2D, CLEC4A, CLEC7A, CLN3, CLNS1A, CLTA, CLU, CMIP, CMPK1, CMPK2, CMTM3, CNBP, CNIH1, CNIH4, CNPY2, CNPY3, COMMD6, COMMD7, COMMD8, COPE, COPS9, COPZ1, COQ7, CORO1A, COX14, COX16, COX19, COX4I1, COX5A, COX5B, COX6A1, COX6B1, COX6C, COX7A2, COX7A2L, COX7C, COX8A, COXFA4, COXFA4L3, CPEB2, CPPED1, CPVL, CRBN, CREB1, CREB5, CREM, CRIP1, CSF3R, CSK, CSNK1A1, CSNK2B, CSRNP1, CSTA, CSTB, CTDSP1, CTNNA1, CTSA, CTSL, CTSS, CUTA, CWC25, CXCL10, CXCL11, CXCL2, CXCL8, CXCR4, CYBA, CYBC1, CYC1, CYCS, CYLD, CYP1B1, CYRIA, CYTH4, DAD1, DAP, DBF4, DBNL, DCP1A, DCP2, DCXR, DDT, DDX17, DDX3X, DDX3Y, DDX46, DDX60, DDX60L, DECR1, DEDD2, DEFB1, DENND1B, DENND4A, DENND5A, DGUOK, DHRS4L2, DHX58, DIPK2A, DMTF1, DNAAF1, DNAJA1, DNAJB4, DNAJB6, DNTTIP2, DOCK4, DOK2, DOK3, DPYD, DPYSL2, DRAM1, DRAM2, DRAP1, DSE, DUSP1, DUSP2, DUSP23, DUSP6, DUT, DYNC1H1, DYNC1I2, DYNLL1, DYNLRB1, EAF1, EBLN2, ECH1, EDF1, EEF1D, EEF1G, EEF2, EGR2, EGR3, EHD4, EID1, EID2, EIF1, EIF1AX, EIF1B, EIF2AK2, EIF2S2, EIF2S3, EIF3A, EIF3D, EIF3E, EIF3K, EIF3M, EIF4A1, EIF4A2, EIF4EBP1, EIF5, ELF1, ELL2, ELOB, EMC10, EMC6, EMD, EMILIN2, EMP1, EMP3, ENDOD1, ENO1, ENPP2, ERAP2, EREG, ERGIC3, ERH, ESD, ESYT2, ETF1, ETFA, ETFB, ETHE1, ETV3, ETV6, EVL, EXT1, EZH2, F13A1, FAAP20, FAM133B, FAM174C, FAM8A1, FBL, FBXL15, FBXL5, FBXO34, FCER1G, FDX1, FEM1C, FERMT3, FES, FFAR2, FGL2, FGR, FIS1, FKBP1A, FKBP8, FLI1, FNBP4, FNDC3A, FNIP2, FOS, FOXN3, FPR1, FRG1, FTL, FUT4, FXYD5, FYB1, FYRD1, FZD1, G0S2, GAB2, GABARAP, GABARAPL1, GABARAPL2, GADD45B, GADD45GIP1, GAK, GALNT3, GAPDH, GAS7, GASK1B, GBP1, GBP2, GBP4, GBP5, GBP7, GCA, GCH1, GDI2, GIMAP1, GIMAP2, GIMAP4, GIMAP7, GLIPR1, GLIPR2, GLRX, GLUL, GMFG, GNA13, GNAQ, GNAS, GNB4, GNG10, GNG11, GNS, GOLGA4, GOLPH3, GP1BB, GPBP1, GPSM3, GPX4, GRK6, GSTK1, GSTO1, GSTP1, GTF2H5, GTF3A, GTF3C6, GTPBP1, GTPBP4, GXYLT2, GYG1, H1-10, H2AC6, H2AJ, H2AZ1, H2AZ2, H3-3A, H3-3B, HACD4, HBG2, HCFC1R1, HCK, HCLS1, HCST, HECA, HELZ2, HERC5, HERPUD1, HES4, HHEX, HIF1A, HIGD2A, HIKESHI, HINT1, HIVEP2, HLA-A, HLA-B, HLA-C, HLA-DPA1, HLA-DQB1, HLA-DRA, HLA-DRB1, HLA-DRB5, HLA-E, HLA-F, HLX, HMGB1, HMGB2, HMGN1, HMGN2, HMGN3, HMGN4, HMOX1, HNMT, HNRNPA1, HNRNPA2B1, HNRNPA3, HNRNPC, HNRNPDL, HNRNPF, HNRNPH1, HNRNPK, HNRNPLL, HNRNPR, HNRNPU, HP, HPCAL1, HSBP1, HSD17B10, HSD17B11, HSP90AA1, HSPA8, HSPE1, ICAM1, ID2, IDI1, IDO1, IER2, IER3IP1, IFFO2, IFI16, IFI27, IFI27L2, IFI30, IFI35, IFI44, IFI6, IFIH1, IFIT1, IFIT2, IFIT3, IFIT5, IFITM2, IFNA1, IFNA14, IFNA2, IFNA8, IFNB1, IFNE, IFNGR2, IFRD1, IFT56, IGFLR1, IL10RA, IL12A, IL15, IL15RA, IL18RAP, IL1B, IL1R1, IL1RAP, IL1RN, IL27, IL32, IL4I1, IL6, IL6ST, IL7R, ILK, IMP3, INHBA, INSIG1, IQSEC1, IRAK1, IRAK2, IRF1, IRF2BP2, IRF8, IRS2, ISCU, ISG15, ISG20, ITGAX, ITGB8, ITPRID2, ITPRIPL2, JAG1, JAML, JARID2, JMJD1C, JOSD1, JOSD2, JPT1, JTB, JUNB, JUND, KCNE3, KDELR2, KDM5B, KDM6A, KDM6B, KIAA0930, KLF4, KLF6, KLF9, KMT2C, KPNB1, KRR1, KRTCAP2, LACTB, LAMTOR1, LAMTOR2, LAMTOR4, LAMTOR5, LAP3, LASP1, LBR, LCP2, LDHA, LDHB, LDLR, LDLRAD4, LEPROT, LEPROTL1, LGALS1, LGALS2, LGALS3, LGALS3BP, LGALS9, LHFPL2, LILRB1, LILRB2, LILRB4, LIMD2, LONRF1, LPIN2, LRRC25, LRRC4, LRRFIP2, LSM1, LSM10, LSM2, LSM5, LSM6, LSM7, LSM8, LSP1, LST1, LTA4H, LTB, LUC7L3, LY6E, LY96, LYL1, LYST, LYZ, MACF1, MAF1, MAFF, MAML3, MAN1A1, MAP1LC3A, MAP2K1, MAP3K1, MAP3K2, MAP3K7CL, MAP3K8, MAP4K4, MAPK1, MAPK14, MAPK1IP1L, MAPK6, MAPKAPK2, MAPKAPK3, MAPRE2, MARCHF1, MARCKS, MASTL, MAT2A, MAT2B, MBNL1, MCEMP1, MCTS1, MDH2, MDM2, MDM4, MEAF6, MECP2, MED13, MED13L, MED28, MEF2C, MEGF9, METAP2, METTL26, METTL9, MFSD1, MGAT4A, MGST1, MGST2, MGST3, MIA3, MICOS10, MICOS13, MIEN1, MIF, MITF, MKRN1, MMD, MNDA, MOB3A, MORF4L1, MPHOSPH8, MPP1, MRPL14, MRPL20, MRPL23, MRPL28, MRPL33, MRPL41, MRPL51, MRPL52, MRPL54, MRPL57, MRPS12, MRPS16, MRPS21, MRPS24, MRPS34, MS4A4A, MS4A6A, MS4A7, MSRB1, MT-ATP8, MT-CO1, MT-CO3, MT-CYB, MT-ND1, MT-ND3, MT-ND4L, MT1X, MT2A, MTAP, MTCH1, MTCH2, MTDH, MTIF3, MTMR11, MTX1, MX1, MXD1, MYDGF, MYL12A, MYL12B, MYL6, MYLIP, MYO1E, MYO1F, MYO1G, MZT2A, MZT2B, N4BP1, N4BP2L2, NAA10, NAA38, NABP1, NACC2, NAGK, NAIP, NAMPT, NANS, NAP1L1, NAPRT, NCF2, NCOA4, NCOA7, NCOR2, NCS1, NDFIP1, NDUFA1, NDUFA11, NDUFA12, NDUFA13, NDUFA2, NDUFA3, NDUFA5, NDUFA6, NDUFA7, NDUFAB1, NDUFAF3, NDUFB1, NDUFB10, NDUFB11, NDUFB2, NDUFB3, NDUFB5, NDUFB7, NDUFB8, NDUFB9, NDUFC2, NDUFS3, NDUFS5, NDUFS6, NDUFS7, NDUFS8, NDUFV2, NDUFV3, NECTIN2, NEDD1, NEDD4L, NEDD8, NEMP1, NENF, NEU4, NEURL3, NEXN, NFAT5, NFE2, NFIL3, NFKB1, NFKB2, NFKBIA, NFKBIZ, NHP2, NICOL1, NINJ1, NIPBL, NKG7, NLRP3, NOCT, NOP10, NOP53, NOSIP, NPC1, NPIPB5, NPM1, NR3C1, NR4A2, NR4A3, NRGN, NRIP1, NRP2, NT5C, NUDC, NUDT16, NUP214, NUP50, OAS2, OAS3, OASL, OAZ1, OAZ2, OGA, OGT, OSCAR, OSER1, OST4, OSTC, OSTF1, OTUD1, OTUD4, OTULINL, OXSR1, P2RX4, PABPC4, PADI4, PAG1, PAIP2, PAK1, PAPOLA, PARK7, PARL, PARP14, PATL1, PBRM1, PCMT1, PDCD10, PDCD6, PDE4A, PDE4B, PELI1, PET100, PF4, PFDN2, PFDN4, PFDN5, PFKFB3, PFN1, PGAP1, PGD, PGRMC1, PHACTR1, PHACTR4, PHLDA1, PIAS1, PIGA, PIH1D1, PIK3AP1, PILRB, PIM1, PIM3, PIN1, PIN4, PIP4K2A, PKM, PLA1A, PLAAT4, PLAC8, PLAUR, PLCG2, PLEK, PLEKHF2, PLEKHG2, PLEKHM2, PLK3, PLP2, PMAIP1, PML, PNKD, PNPLA8, PNPT1, PNRC1, PNRC2, POLD4, POLE4, POLR1F, POLR2B, POLR2F, POLR2G, POLR2I, POLR2J, POLR2K, POLR2L, POMP, POU2F2, PPBP, PPDPF, PPIA, PPIG, PPP1CA, PPP1CB, PPP1CC, PPP1R15A, PPP1R15B, PPP1R18, PPP2R2D, PPP3CA, PPP4C, PPP4R2, PPP6C, PRAM1, PRDM1, PRDM8, PRDX1, PRDX2, PRDX3, PRDX5, PRDX6, PRELID1, PRKAG2, PRKAR1A, PRKCB, PRMT2, PRR13, PRRC2C, PRXL2C, PSMA1, PSMA2, PSMA3, PSMA4, PSMA7, PSMB1, PSMB10, PSMB3, PSMB6, PSMB9, PSMC5, PSMC6, PSMD12, PSMD4, PSMG2, PSTPIP2, PTGER4, PTGES3, PTGS2, PTMA, PTPN1, PTPN12, PTPN6, PTS, PTX3, PURB, PXN, PYCARD, PYURF, QKI, QPCT, RAB10, RAB11A, RAB12, RAB20, RAB21, RAB27A, RAB3D, RAB5A, RAB5IF, RAB7A, RAB8A, RAB8B, RABAC1, RABGAP1L, RABGEF1, RAC1, RAC2, RACK1, RAF1, RALGAPA2, RAN, RANBP1, RAP1A, RAP2B, RAPGEF1, RAPGEF2, RARA, RASGEF1B, RASGRP2, RASGRP3, RASSF2, RASSF3, RB1CC1, RBBP4, RBBP6, RBM23, RBM39, RBM7, RBMS2, RBMX, RBPJ, RBX1, RCSD1, REL, RER1, RETN, REV3L, REX1BD, RFXANK, RGCC, RGS1, RGS10, RGS18, RGS19, RGS2, RHOA, RHOB, RHOG, RHOU, RIGI, RILPL2, RIN2, RIPK1, RIPK2, RIPOR2, RLF, RLIM, RNASE2, RNASE6, RNASEH2C, RNASEK, RNF13, RNF149, RNF181, RNF19A, RNF19B, RNF213, ROCK1, ROMO1, RPIA, RPL10, RPL10A, RPL11, RPL12, RPL13, RPL13A, RPL14, RPL15, RPL17, RPL18, RPL18A, RPL19, RPL21, RPL22, RPL23A, RPL26, RPL27, RPL27A, RPL28, RPL29, RPL3, RPL31, RPL32, RPL34, RPL35, RPL35A, RPL36, RPL36A, RPL37A, RPL38, RPL39, RPL4, RPL41, RPL5, RPL6, RPL7, RPL8, RPL9, RPLP0, RPLP1, RPLP2, RPS10, RPS12, RPS13, RPS14, RPS15, RPS15A, RPS17, RPS18, RPS19, RPS19BP1, RPS2, RPS20, RPS23, RPS24, RPS25, RPS26, RPS27, RPS27A, RPS27L, RPS28, RPS29, RPS3, RPS3A, RPS4X, RPS4Y1, RPS5, RPS6, RPS6KA1, RPS7, RPS8, RPS9, RPSA, RRAGC, RRBP1, RSAD2, RSL24D1, RSRP1, RSU1, RTCB, RTN3, RTRAF, RUFY3, RUNX3, RWDD1, RYBP, S100A10, S100A11, S100A12, S100A4, S100A6, S100A8, S100A9, S1PR4, SAMD4B, SAMD9, SAMD9L, SAMHD1, SAP18, SAR1A, SARNP, SASH3, SAT1, SAV1, SCAND1, SCARB2, SCP2, SDCBP, SDHC, SDHD, SEC11A, SEC61G, SELENOF, SELENOH, SELENOK, SELENOW, SELL, SELPLG, SEM1, SEPTIN7, SERBP1, SERF2, SERPINB9, SET, SF1, SF3B5, SF3B6, SFT2D1, SFT2D2, SGMS1, SGMS2, SGTB, SH3BGRL3, SH3BP1, SH3KBP1, SH3RF1, SHFL, SHISA5, SIAH2, SIPA1, SKAP2, SKP1, SLAMF7, SLC11A1, SLC16A3, SLC1A3, SLC20A1, SLC25A28, SLC25A3, SLC25A37, SLC25A6, SLC26A11, SLC38A2, SLC39A8, SLC71A1, SLC7A5, SLC9A8, SLCO3A1, SLIRP, SMAD2, SMARCA5, SMC1A, SMCHD1, SMCO4, SMDT1, SMG1, SMIM14, SMIM26, SMIM7, SMU1, SNAP23, SNF8, SNRNP27, SNRPB2, SNRPC, SNRPD1, SNRPD2, SNRPD3, SNRPE, SNRPF, SNRPG, SNU13, SNX17, SNX18, SNX2, SNX3, SNX9, SOCS1, SOD1, SOD2, SP100, SPAG9, SPARC, SPATA13, SPCS1, SPCS2, SPG11, SPG21, SPI1, SPNS1, SPPL2A, SPRY2, SRC, SREK1IP1, SRGAP2, SRGN, SRI, SRP14, SRP19, SRP9, SRRM1, SRRM2, SRSF1, SRSF2, SRSF3, SRSF6, SRSF7, SRSF9, SSH2, SSNA1, SSR1, SSR2, SSR4, SSU72, ST8SIA4, STARD7, STK38, STK4, STMP1, STUB1, STX10, STX11, STX7, STXBP2, SUCO, SUMO1, SUMO2, SUMO3, SYF2, SYNE3, SYNGR2, TAF10, TAGAP, TAGLN2, TALDO1, TAP1, TAPBP, TAX1BP3, TBC1D10C, TBCA, TBK1, TBL1XR1, TCF25, TCF7, TCF7L2, TCN2, TCOF1, TDRD7, TENT4A, TENT4B, TENT5A, TERF2IP, TET2, TGFB1, TGFBR2, TGIF1, THAP2, THEMIS2, TICAM1, TIMM13, TIMM17B, TIMM8B, TIMP1, TIPARP, TLR4, TM2D1, TMA7, TMBIM4, TMBIM6, TMCO1, TMED10, TMED2, TMED5, TMED9, TMEM147, TMEM14B, TMEM154, TMEM167A, TMEM176B, TMEM205, TMEM219, TMEM230, TMEM256, TMEM258, TMEM50A, TMEM59, TMEM91, TMPO, TMSB10, TMSB4X, TMX4, TNF, TNFAIP3, TNFAIP8, TNFRSF10B, TNFRSF1A, TNFRSF1B, TNFRSF21, TNFSF10, TNFSF13B, TNFSF8, TNIP1, TNIP3, TNRC6B, TOB1, TOMM22, TOMM6, TOMM7, TOP1, TP53BP2, TP53INP2, TPGS1, TPI1, TPM3, TPM4, TPST2, TPT1, TRABD, TRAF1, TRAF3IP2, TRAF3IP3, TRAPPC1, TRAPPC10, TRAPPC2L, TRAPPC5, TREM1, TRIB2, TRIM25, TRIM26, TRIM38, TRIM56, TRIM8, TRIR, TRMT112, TRMT44, TRPS1, TSC22D1, TSC22D2, TSC22D3, TSC22D4, TSPO, TSPOAP1, TTC14, TTC39C, TUBA4A, TUBB1, TUFM, TWF2, TXN, TXN2, TXNDC11, TXNDC17, TXNIP, TYMP, TYROBP, UBA52, UBC, UBE2B, UBE2H, UBE2I, UBE2K, UBE2Z, UBL5, UBN2, UBR5, UBXN1, UCP2, UFC1, UGP2, UPF2, UQCR10, UQCR11, UQCRB, UQCRC1, UQCRC2, UQCRH, UQCRQ, USP12, USP15, USP16, USP18, USP3, USP9X, USP9Y, UXT, VAMP2, VAMP5, VAMP8, VAPA, VASP, VCAN, VCL, VCPIP1, VDAC3, VEGFA, VIM, VKORC1, VMP1, VNN2, VPS28, VPS29, VPS35, VSIR, VSTM1, WARS1, WDFY1, WDFY2, WDR1, WDR26, WDR83OS, WHAMM, WIPF1, WSB1, XAF1, XBP1, XRCC5, XRN1, YBX3, YIPF4, YME1L1, YPEL3, YPEL5, YTHDC1, YTHDF2, YWHAE, YWHAH, ZBP1, ZBTB43, ZBTB7A, ZC3HAV1, ZCCHC2, ZDHHC12, ZEB2, ZFAND2A, ZFC3H1, ZFHX3, ZFP36, ZFP36L1, ZFP36L2, ZFY, ZMAT2, ZNF124, ZNF267, ZNF276, ZNF281, ZNF503, ZNF684, ZNFX1, ZNHIT1, ZNRF2

Column: mmc7.xlsx-IFN_transcripts-Type_I_and_type_III_IFN_transcripts
Genes (17): IFNA1, IFNA10, IFNA13, IFNA16, IFNA17, IFNA2, IFNA21, IFNA4, IFNA5, IFNA7, IFNA8, IFNB1, IFNE, IFNL1, IFNL2, IFNL3, IFNW1

Column: mmc7.xlsx-DEGs_-_IFN_stim_vs_unstim-DEG_-_1h_vs_0h_-_in_Monocytes_and_DCs
Genes (453): ABCC3, ACO1, ACOD1, ACSL1, ADAM17, ADAR, ADPRS, AFF1, AHNAK, AIM2, ALAS1, ANKRD12, ANP32B, ANTXR2, ANXA2R, APOBEC3A, APOBEC3G, APOL1, APOL2, APOL6, ARAP2, ARHGAP25, ARHGEF2, ARHGEF3, ARID3A, ARID5A, ASCL2, ATF3, ATF5, ATP6V0A1, ATR, ATXN7, AZI2, BACH1, BAG1, BATF, BATF2, BCL11B, BCL2L14, BCL3, BCL6, BHLHE40, BHLHE41, BID, BLVRA, BLZF1, BRCA2, BTG2, C1GALT1, C21orf91, C3AR1, C3orf38, C5AR1, C6orf62, CACYBP, CALM1, CARD16, CASP1, CASP10, CASP3, CASP8, CBR3, CCL3, CCL3L1, CCL4, CCL8, CCNL1, CCT3, CD164, CD274, CD38, CD48, CD69, CD86, CDV3, CEBPA, CEBPB, CEBPD, CFLAR, CGAS, CHCHD10, CHST12, CIITA, CLEC2B, CLIC3, CLN8, CMPK2, CNBP, CNP, CREBRF, CREM, CSRNP1, CTSB, CTSZ, CXCL1, CXCL10, CXCL11, CXCL8, CXCL9, CXCR4, CYB561A3, CYP1B1, CYTH4, DAPP1, DDB1, DDIT3, DDX3X, DDX60, DDX60L, DEDD2, DHX58, DIPK2A, DNAJB1, DOK3, DRAM1, DTX3L, DUSP10, DUSP5, DYNLL1, DYNLT1, DYRK2, EDN1, EGR2, EHD1, EHD4, EIF2AK2, EIF5, ELF1, EPSTI1, EREG, ETNK1, ETV7, EVI2A, EVI2B, FAM241A, FAS, FCGR1A, FFAR2, FGD2, FKBP4, FOS, FOXP1, FUT4, G3BP1, GADD45B, GBP1, GBP2, GBP3, GBP4, GBP5, GCA, GCH1, GCNT2, GK, GNB4, GPBP1, GPR155, GTF2B, H3-3B, H4C3, HAPLN3, HCAR2, HCAR3, HDGF, HELB, HELZ2, HERC5, HERC6, HERPUD1, HESX1, HIF1A, HLA-DMB, HLA-DRB5, HNRNPAB, HNRNPU, HSH2D, HSP90AA1, HSP90AB1, HSPA1A, HSPA5, HSPA8, HSPB1, HSPD1, HSPE1, HSPH1, ID2, IDO1, IER2, IER3, IER5, IFI16, IFI35, IFI44, IFI44L, IFI6, IFIH1, IFIT1, IFIT2, IFIT3, IFIT5, IFITM2, IFITM3, IFNGR2, IKZF1, IL10RA, IL15, IL15RA, IL16, IL17RA, IL1A, IL1RN, IL27, IL27RA, IL4I1, IL6, IMP3, INHBA, IRF2, IRF2BP2, IRF4, IRF7, IRF8, IRF9, ISG15, ISG20, ITPRIPL2, JUN, JUND, KCNE3, KCNJ2, KDM6B, KIAA0040, KIAA0930, KLF2, KLF6, KMT2A, KMT2E, LACTB, LAIR1, LAMP3, LAP3, LIMD2, LIMK2, LMNB1, LMO2, LMO4, LNPEP, LPIN2, LRRK2, LST1, LTB, LY6E, MACROH2A1, MAFG, MAML2, MASTL, MBD4, MBP, MFN1, MIDN, MIER1, MLKL, MNDA, MOB3A, MRPL17, MRPL34, MT1E, MT2A, MTF1, MX1, MX2, MYD88, MYO1F, N4BP1, NABP1, NAMPT, NBN, NCF1, NCOA7, NEXN, NFKBIZ, NIFK, NMI, NT5C3A, NUB1, OAS1, OAS2, OAS3, OASL, ODF2L, OGFR, OPTN, ORAI1, P2RY13, PALM2AKAP2, PARP12, PARP14, PARP9, PCBP1, PDE4B, PGAP1, PHACTR4, PHF11, PHF23, PI4K2B, PIM1, PIM3, PLEK, PLEKHO1, PLEKHO2, PLSCR1, PMAIP1, PML, PNN, PNPT1, POU2F2, PPA1, PPIF, PPM1K, PPP1R18, PPP2R2A, PRDM1, PRKCD, PRPF38B, PSMA2, PTAFR, PTGES3, PTPN2, PTPRE, RAB8B, RABGAP1L, RAPGEF2, RASGEF1B, RASGRP3, RBBP6, RBCK1, RBM39, RBM43, RBMS1, REL, RELA, RESF1, REST, RGCC, RGL1, RGS1, RHBDD2, RHOG, RHOH, RHOQ, RIGI, RIN2, RIPK1, RIPK2, RNF19A, RNF19B, RNF213, RNF217, RNF24, RPL13A, RPS10, RPS19BP1, RPS26, RPS6KA1, RSAD2, RTCB, RTP4, SAMD9, SAMD9L, SAMHD1, SAT1, SAV1, SCARB2, SDF2L1, SECTM1, SERPINB1, SERPINB9, SET, SETX, SF1, SFT2D2, SGK1, SHFL, SKIL, SLAMF7, SLC16A6, SLC20A1, SLFN5, SOCS1, SP100, SP110, SP140L, SPATA13, SPI1, SPTLC2, SRGAP2, SRSF3, SRSF7, SSB, ST3GAL5, STAT2, STIP1, STX11, STX17, TAGAP, TANK, TASL, TCF7, TDRD7, TENT5A, TGM1, TIPARP, TMEM138, TMEM140, TNFAIP6, TNFRSF1B, TNFSF10, TNFSF13B, TNFSF14, TNIP3, TOP1, TRAFD1, TRANK1, TRIM14, TRIM21, TRIM22, TRIM25, TRIM34, TRIM38, TRIM5, TRIM56, TUBB4B, UBE2S, USP15, USP18, USP6NL, VASP, VMP1, WARS1, WSB1, XAF1, XRN1, ZBP1, ZBTB1, ZBTB7A, ZC3HAV1, ZCCHC2, ZFP36L1, ZFP36L2, ZNF267, ZNFX1, ZNG1A, ZNG1E
